Paper: PMC10812411
Gene lists read by software from the paper's tables and supplementary files (Rummagene). Names were converted to human gene symbols, whatever the organism studied; row order is not kept.

Column: antibiotics-13-00054.nxml-Table_3-Group
Genes (6): MSH5, CLIC1, PRB3, BAG6, C6orf47, GPANK1
